Paper: PMC9684439
Source: Rummagene, which extracts columns of genes from supplementary tables. Genes are given as human symbols even where the study used another organism, and not in the table's order.

Column: 41467_2022_34800_MOESM5_ESM.xlsx-3c_-_S3g-sFam
Genes (368): IRF2, MSI1, SOX7, TLK1, BMP4, RARG, RFX5, BATF, ATF3, FOXA1, TBX5, LHFPL6, MYOD1, DLX6, GABPA, SNAI1, REPIN1, NR2F2, FOXP3, RAD21, CDYL, UBTF, PKNOX2, ELK3, DLX2, TBX4, ETV6, IKZF1, ZIC1, CTCFL, CDX2, BACH1, SMAD2, THAP7, VPS72, JUN, IRF3, HMGA2, THAP1, TCF4, EVX1, LHX2, SIN3A, FLI1, EYA1, SMARCA4, ARID3A, TRAF4, TEAD4, PML, IRX2, ZBTB45, ETS1, MXI1, E2F4, CERS2, AATF, CTCF, YY1, PA2G4, NFATC1, TP53, NELFE, SETDB1, HDAC2, ZMYND12, HMGXB4, IRF5, SREBF2, FOXO3, NR4A2, CTBP2, PITX2, BATF3, HEY1, PAX8, HDAC3, CREB3, HOXB3, HDAC8, PATZ1, WRNIP1, MEIS1, KLF4, GADD45A, YBX1, ZBTB3, DVL2, ZNF713, CEBPD, ZBTB7A, SMC3, TP73, CDYL2, PTAFR, KLF11, PBX1, PAX6, PHF8, PABPC1, SNAI3, SALL1, RNF2, USF2, FOXD3, CRY2, USF1, NRF1, BRF2, ASCL2, SPI1, ELF1, PITX3, KDM5B, DCP1A, MEF2C, HSF1, DNMT3L, DLX3, SOX15, ESRRG, LHX1, ZNF646, GSC, EGR1, NR3C1, ZNF280B, MYF6, SMAD1, ETV5, RBBP5, SNAI2, TYRP1, THAP11, FOXS1, MEF2A, ZBTB33, TSHZ1, RUVBL2, GATA1, NR4A3, MKRN1, ARNT2, WT1, PCDH1, SIRT3, MIF4GD, GATA6, DEDD2, BLZF1, BANP, DLX5, KDM5A, ASH2L, SUZ12, TCF7L2, POU2F2, TAL1, GBX2, ZFAND3, ATF2, ETS2, FOXA2, SMAD4, PPARGC1A, NSD2, ZIC3, VAX1, SOX6, SMAD7, FOXH1, ID1, MSGN1, LIN28A, SMAD3, UGP2, SMARCB1, KLF1, JUND, HOXA9, GATA2, SLBP, TFE3, POU5F1, ELOA, NFIC, TLX3, HESX1, NPAS2, GRHL2, HOXD1, CUX1, TFAP4, LMO1, ZMAT4, RSPO1, TCEA3, TFAP2C, ELF4, JARID2, FOXB1, SNAPC1, MAFK, ELF2, NELFA, ZNF217, EED, TGM2, MYT1, OVOL2, RFXAP, STAT3, FOSL1, IRF4, OTX2, H2AZ1, TBX6, MYC, CBX8, HHEX, STAT5A, GATA3, ZKSCAN1, GTF2F1, TFAP2B, FOXF1, EEF1A1, SOX2, STAG1, L3MBTL2, ATF1, H3C14, ZNF706, MNX1, CTNNB1, CRY1, NFIL3, SOX17, JAG1, ETV3, CHD1, HOPX, ISL2, RBBP6, HOXA2, RUNX1, EOMES, NR2C2, KLF15, ZNF281, KLF3, PPARG, ETV1, THAP3, CDKN1B, FOXN3, KLF5, NFIB, POLR3A, RXRA, FOXC1, FOXM1, EN1, LHX5, ELK1, HOXB1, ZNF263, OSTF1, CCNE1, HMGB2, CREB1, OTX1, MYB, ZNF274, GTF2B, CBX2, DLX4, SUB1, TWIST2, TAF7, ID3, SMAD5, RREB1, GTF3C2, SOX9, HDAC6, ZNF426, SPIB, SIX1, TGIF1, FOSL2, TFAP2A, XRCC4, TCF12, KLF9, REST, ERG, LMO2, HNF4A, E2F7, MEIS2, JUNB, ZFP57, KLF12, HOXC9, TBXT, NANOG, MSX2, ALX4, EGR2, TBX3, FOXJ1, EGFLAM, TFCP2L1, NR1D2, MYBL2, SRSF6, RUNX3, HES1, GLI1, MAX, SOX10, AR, RBPJ, NKX2-5, SIRT6, IRF1, ZBED4, SALL4, TRIM28, FBXO15, PRDM1, STAT4, MAB21L2, HOXB4, KDM1A, FOXP1, TRPV2, ISL1, GLIS2, CEBPB, E2F6, E2F1, SAP30, NR2F1, BCL6, KAT8, HOXA10, CHD4, SOX5, ELL2, KLF2, EBF1, ETV2, ESRRA, RFX2, RPS6KA1, BHLHE40, NFE2L1, FOS, WNT3A, SOX11, HMGN1, MAB21L3, KLF8, RARA, NFYB, HOXA3

Column: 41467_2022_34800_MOESM5_ESM.xlsx-S3f-Unnamed_0
Genes (438): TYRP1, NFE2L1, PAX5, IRX2, SIX5, AATF, DCP1A, ZFAND3, CEBPA, JUND, NFATC1, POU5F1, FOXD4L3, FOXS1, RARA, MYC, KLF12, GATA1, ATOH1, PML, LHX5, SPIC, BACH1, TBXT, TAF7, GABPA, DUX4, PRDM1, SUB1, NR2E1, HMGB2, HHEX, NR3C1, KLF9, RBPJ, FIGLA, PCDH1, MYF5, SMARCA4, FOSL2, CDX2, ERG, ALX3, SOX9, MAB21L2, MEIS2, ZNF706, HMGA2, EVX1, SMARCB1, IRF3, PAX6, BANP, GBX2, PITX3, OVOL2, MAB21L3, FOXN3, MEF2A, POU2AF1, DLX6, PAX8, CBX2, LHX1, RREB1, MAX, SMAD2, HOXA3, ATF3, SNAI1, EBF1, PATZ1, BATF3, SMAD7, FOXC1, NEUROD4, WNT3A, CDKN1B, RUVBL2, NR4A2, STAG1, E2F7, ELK3, ATF2, GATA6, OTX1, HOXD1, ZNF281, NPAS2, MSC, PPARGC1A, EED, HNF4A, E2F6, IKZF1, NEUROD6, CEBPD, XRCC4, TEAD4, TRIM28, FOXJ1, LMX1A, CDYL2, NR2C2, ZNF274, ELF1, ARNT2, RUNX1, ESX1, HOXB1, BATF, FBXO15, SIX1, NEUROG1, TSHZ1, KLF8, TCF23, SOX2, OLIG2, HNF1A, SPI1, ZBTB3, RBBP5, FOXA1, SOX10, DVL2, TP73, SPIB, SNAPC1, DEDD2, LHX2, OLIG1, ZNF217, RFXAP, PTF1A, GADD45A, ELK1, FOSL1, HMGXB4, GLIS2, FOXE3, PHOX2B, HOXA2, TBX4, DNMT3L, RARG, CRY2, ETV2, TWIST2, EHF, CUX1, HOXC9, SOX15, SPZ1, NR5A1, FOXH1, NEUROD1, CTNNB1, LHX3, IRF5, NKX6-1, RPS6KA1, LMO2, ELF4, HOPX, EEF1A1, HSF1, NFYB, NKX6-2, FOXD3, HDAC8, TGIF1, ZMAT4, IRF4, BARX2, NKX2-2, DMRT1, UBTF, OTP, H2AZ1, PPARG, ZBED4, NR2F2, THAP1, SUZ12, GTF3C2, SAP30, KLF4, LMO1, GLI1, ELOA, KLF11, TFE3, ASCL1, NFIC, MYBL2, DLX3, CRY1, YBX1, ATF1, ETV5, POU4F3, TBX5, ZBTB7A, ZSCAN4, FOXB1, FOXA2, ZIC3, SOX17, VPS72, USF1, UGP2, CERS2, CEBPB, STAT3, MKRN1, E2F1, SALL1, SMAD3, MSX2, STAT5A, TCEA3, SNAI3, FEV, USF2, BARHL2, KLF2, NFIB, DLX5, HDAC2, TFAP4, ZBTB33, ESR1, NKX2-1, TRAF4, NRF1, REPIN1, TFAP2A, POU2F2, HOXB3, CTBP2, SIN3A, SMAD4, SMAD1, ELL2, MEIS1, ISL2, SETDB1, KLF14, NELFA, KLF15, HOXA10, NFIL3, SOX6, PLXNB3, EN1, MYT1, LHX4, HOXD10, MYOD1, CBX8, TFAP2C, RAD21, EYA1, E2F4, FOXM1, RFX2, EGFLAM, LIN28A, ELF5, WT1, STAT4, RFX5, CREB3, VDR, PDX1, BMP4, KLF1, HMGN1, HOXD3, SMAD5, THAP7, TCF4, ZKSCAN1, ELF2, NANOG, CTCF, ESRRB, DLX4, TFAP2B, DMRTC2, HOXD13, KDM5B, MAFK, ISL1, TRPV2, KAT8, TBX3, KLF5, NEUROG2, SSX4B, FLI1, ZNF713, BHLHE40, SOX5, HOXA9, VAX1, ASCL2, EGR1, GTF2F1, HOXB4, CHD1, PKNOX2, ZFP57, SIM1, ID1, MXI1, ZNF280B, NELFE, CTCFL, NR4A3, POU3F2, GATA2, OTX2, FOXP3, POLR3A, ASH2L, MSGN1, SOX11, STRA8, KDM5A, ZIC1, IRF2, TP53, HDAC3, BRF2, ETS2, AR, EOMES, PTAFR, SNAI2, FOXO3, JUNB, SRSF6, PA2G4, ALX4, GSC, TFCP2L1, FOXP1, BCL6, THAP3, ETV3, FOXL2, FOXF1, ZNF263, OSTF1, SMC3, HES1, HESX1, ESRRA, PITX2, GRHL2, MYF6, NEUROD2, NKX2-5, TCF12, MIF4GD, SOX14, TGM2, NSD2, RBBP6, ETV6, ETV1, RNF2, ESRRG, JUN, MYB, ZNF646, SREBF2, ANKRD22, TBX6, SIRT3, CCNE1, NR2F1, RXRA, FOXD1, L3MBTL2, HEY1, LHFPL6, TBX2, PABPC1, FOS, KDM1A, IRF1, TCF7L2, ZMYND12, NR1D2, SLBP, TLK1, SALL4, WRNIP1, CHD4, POU4F1, PHF8, JAG1, KLF3, ARID3A, CDYL, NEUROG3, CREB1, BLZF1, SIRT6, ZBTB45, HDAC6, GTF2B, NKX6-3, DLX2, RSPO1, ZNF426, ETS1, THAP11, TAL1, YY1, TLX3, PBX1, RHOXF2, SOX7, ID3, H3C14, PAX2, JARID2, EGR2, RUNX3, FOXG1, MNX1, MEF2C, MSI1, REST

Column: 41467_2022_34800_MOESM5_ESM.xlsx-S5c-ensembl_gene_id
Genes (358): ZNF442, ZNF570, ZNF785, ZNF200, ZFP37, ZNF585A, ZNF528, ZNF69, ZNF430, ZNF728, ZNF732, ZNF155, ZSCAN29, ZNF337, ZNF77, ZNF585B, ZNF197, ZNF135, ZNF383, ZNF676, ZNF776, ZNF354C, ZNF426, ZFP1, ZNF708, ZNF100, ZNF26, ZNF287, ZNF577, ZNF557, ZSCAN25, ZNF546, ZNF665, ZNF823, ZNF223, ZNF20, ZNF727, ZNF548, ZNF18, ZNF782, ZNF630, ZNF607, ZNF225, ZNF662, ZNF90, ZNF235, ZNF891, ZNF189, ZNF320, ZNF184, ZNF571, ZNF160, ZKSCAN4, ZNF723, ZNF561, ZNF627, ZFP14, ZNF555, ZNF101, ZNF766, ZNF141, ZNF527, ZNF875, ZNF41, ZNF382, ZNF616, ZNF274, ZNF275, ZNF717, ZNF667, ZNF487, ZNF133, ZNF230, ZNF33A, ZNF85, ZNF398, ZNF689, ZNF718, ZNF569, ZNF836, ZNF43, ZNF729, ZNF114, ZNF473, ZNF624, ZNF699, ZNF764, ZNF808, ZNF263, ZNF180, ZNF587, ZFP90, ZNF267, ZNF530, ZFP82, ZNF540, ZNF425, ZIK1, ZNF354A, ZNF583, ZNF490, ZNF333, ZNF266, ZNF441, ZNF589, ZNF525, ZNF154, ZNF573, ZNF777, ZNF681, ZNF778, ZNF517, ZNF233, ZNF671, ZNF566, ZNF268, ZNF496, ZNF514, ZNF286A, ZNF790, ZNF234, ZNF625, ZNF586, ZNF208, ZNF721, ZNF695, ZNF345, ZNF226, ZSCAN16, ZNF611, ZNF195, ZNF707, ZNF559, ZNF597, ZNF641, ZNF680, ZNF879, ZNF44, ZNF615, ZNF443, ZNF283, ZNF175, ZNF850, ZNF169, ZNF701, ZNF564, ZNF23, ZNF669, ZNF845, ZNF34, ZNF256, ZNF578, ZNF250, ZNF841, ZNF560, ZNF816, ZNF599, ZNF678, ZKSCAN7, ZNF99, ZNF98, ZNF549, ZNF709, ZNF7, ZNF789, ZNF12, ZNF565, ZNF91, ZNF124, ZFP69, ZNF264, ZNF736, ZNF763, ZNF460, ZNF121, ZNF792, ZNF543, ZNF112, ZNF81, ZNF880, ZNF883, ZNF132, ZNF688, ZNF71, ZNF251, ZNF431, ZNF550, ZNF605, ZNF506, ZNF418, ZNF485, ZNF16, ZNF749, ZNF700, ZNF844, ZNF587B, ZNF492, ZNF562, ZNF254, ZNF596, ZNF35, ZNF37A, ZNF614, ZNF544, ZNF484, ZNF655, ZKSCAN5, ZNF552, ZNF419, ZNF417, ZNF649, ZNF92, ZNF302, ZNF285, ZNF212, ZNF852, ZNF45, ZNF211, ZNF519, ZNF445, ZFP30, ZNF14, ZNF331, ZNF75D, ZNF805, ZNF394, ZNF493, ZNF440, ZNF619, ZNF780A, ZNF17, ZNF772, ZNF468, ZNF136, ZNF74, ZNF416, ZNF300, ZNF480, ZNF138, ZNF613, ZNF354B, ZNF436, ZFP2, ZNF83, ZSCAN32, ZNF765, ZNF260, ZNF84, KRABD5, ZNF446, ZNF10, ZNF730, ZNF829, ZNF660, ZFP69B, ZNF248, ZNF677, ZNF461, ZNF746, ZKSCAN2, ZNF282, ZNF439, ZNF66, ZNF584, ZNF813, ZNF510, KRABD4, ZNF19, ZNF140, ZNF791, ZNF500, ZSCAN22, ZNF682, ZNF610, ZNF814, ZNF202, RBAK, ZNF25, ZNF471, ZNF837, ZNF563, ZNF684, ZNF558, ZNF786, ZNF675, ZNF620, ZNF780B, ZNF724, ZNF33B, ZNF773, ZNF621, ZNF347, ZNF600, ZNF227, ZNF420, ZNF30, ZNF222, ZNF311, ZKSCAN1, ZNF554, ZNF215, ZNF470, ZNF568, ZNF551, ZNF273, ZNF429, ZNF714, ZNF529, ZNF107, ZNF486, ZNF747, ZNF181, ZNF713, ZNF79, ZNF257, ZNF317, ZNF221, ZNF213, ZIM2, ZNF134, ZNF846, ZNF793, ZKSCAN3, ZFP28, ZNF737, ZNF674, ZSCAN21, ZNF454, ZNF534, ZNF350, ZNF75A, ZNF567, ZNF3, ZNF415, ZNF93, ZNF224, ZNF433, ZNF57, ZNF404, ZNF253, ZNF483, ZNF334, ZKSCAN8, ZNF432, ZNF28, ZNF582, ZNF726, ZNF239, ZNF606, ZNF182, ZNF304, ZSCAN18, ZNF343, ZNF799, ZNF783, ZNF761, ZNF626, ZNF214

Column: 41467_2022_34800_MOESM5_ESM.xlsx-S5d-ensembl_gene_id
Genes (360): ZNF562, ZNF107, ZNF311, ZNF224, ZNF18, ZNF678, ZNF66, ZNF611, ZNF766, ZNF354A, ZNF582, ZNF530, ZNF23, ZNF30, ZNF813, ZNF398, ZNF782, ZNF485, ZNF90, ZNF234, ZNF726, ZNF559, ZNF772, ZNF345, ZNF182, ZNF442, ZNF154, ZNF746, ZIK1, ZNF274, ZNF433, ZNF69, ZNF596, ZNF135, ZNF74, ZNF268, ZNF141, ZNF37A, ZNF620, ZNF641, ZNF133, ZNF682, ZNF354B, ZNF200, ZNF223, ZKSCAN3, ZNF599, ZNF98, ZNF714, ZNF649, ZNF836, ZNF202, ZNF791, ZNF783, ZNF136, ZNF605, ZNF124, ZNF569, ZNF527, ZNF333, ZNF567, ZNF337, ZNF616, ZNF667, ZSCAN18, ZNF525, ZNF610, ZNF81, ZNF552, ZNF674, ZNF613, ZNF551, ZNF239, ZNF426, ZNF626, ZNF263, ZNF250, ZNF587, ZNF816, ZNF302, ZNF79, ZNF606, ZNF728, ZFP69B, KRABD5, ZNF227, ZNF16, ZNF564, ZNF700, ZNF266, ZNF689, ZNF676, ZNF75D, ZNF134, ZNF214, ZNF71, ZNF737, ZNF14, ZNF100, RBAK, ZNF57, ZNF320, ZNF517, ZNF669, ZNF514, ZNF880, ZNF43, ZNF778, ZNF506, ZNF747, ZNF496, ZNF780B, ZNF630, ZNF226, ZNF808, ZNF721, ZNF264, ZNF660, ZNF776, ZNF273, ZNF92, ZNF780A, ZNF256, ZNF257, ZNF354C, ZNF45, ZNF418, ZNF790, ZNF91, ZNF33B, ZNF681, ZKSCAN8, ZNF282, ZFP30, ZNF684, ZNF300, ZNF786, ZSCAN22, ZNF555, ZNF699, ZNF415, ZNF483, ZNF197, ZNF285, ZNF267, ZNF347, ZKSCAN2, ZNF175, ZNF445, ZNF317, ZNF429, ZNF793, ZNF34, ZNF844, ZNF675, ZNF283, ZNF10, ZNF487, ZNF331, ZNF777, ZNF28, ZNF12, ZNF33A, ZNF225, ZNF181, ZNF350, ZNF470, ZNF543, ZNF570, ZNF84, ZNF454, ZNF343, ZNF707, ZNF41, ZNF287, ZNF251, ZNF425, ZNF75A, ZNF480, ZNF573, ZNF680, ZNF493, ZNF382, ZNF563, ZNF723, ZNF189, ZNF254, ZNF892, ZNF471, ZNF607, ZNF891, ZNF230, ZNF549, ZNF627, ZNF571, ZNF461, ZNF585A, ZNF566, ZNF789, ZNF625, ZNF394, ZNF763, ZNF713, ZNF17, ZNF221, ZNF26, ZNF823, ZNF560, ZNF561, ZNF180, ZNF44, ZNF662, ZNF585B, ZFP1, ZNF558, ZFP28, ZNF7, ZNF334, ZNF695, ZNF709, ZNF765, ZNF671, ZNF688, ZSCAN32, ZNF486, ZNF3, ZNF208, ZNF529, ZNF286A, ZNF879, ZKSCAN5, ZNF233, ZNF701, ZNF619, ZNF587B, ZNF554, ZNF729, ZNF20, ZNF655, ZNF727, ZNF169, ZNF614, ZNF624, ZNF138, ZNF132, ZNF724, ZNF85, ZNF761, ZNF114, ZNF717, ZNF25, ZFP14, ZSCAN29, ZNF430, ZFP37, ZNF419, ZNF235, ZNF99, ZNF548, ZNF443, ZNF490, ZKSCAN4, ZNF708, ZNF440, ZNF749, ZNF565, ZNF586, ZNF441, ZNF160, ZNF773, ZNF383, ZNF805, ZNF829, ZNF534, ZNF35, ZNF436, ZNF764, ZNF665, ZNF519, ZNF484, ZNF184, ZNF883, ZNF93, ZNF439, ZIM2, ZKSCAN1, ZSCAN21, ZNF275, ZNF597, ZKSCAN7, ZNF615, ZNF416, ZNF540, ZNF213, ZNF432, ZNF211, ZSCAN16, ZNF140, ZNF730, ZNF732, ZFP69, ZNF583, ZNF600, ZNF550, ZNF212, ZNF578, ZNF468, ZNF222, ZNF850, ZNF736, ZNF248, ZNF253, ZNF544, ZNF195, ZNF792, ZNF500, ZNF557, ZFP90, ZNF431, ZNF492, ZNF304, ZNF785, ZNF852, ZNF845, ZNF546, ZNF101, ZNF875, ZSCAN25, ZFP2, ZNF589, ZNF420, ZNF837, ZNF260, ZFP82, ZNF417, ZNF718, ZNF446, KRABD4, ZNF677, ZNF528, ZNF814, ZNF510, ZNF19, ZNF799, ZNF846, ZNF621, ZNF155, ZNF404, ZNF121, ZNF473, ZNF568, ZNF841, ZNF460, ZNF83, ZNF584, ZNF77, ZNF577, ZNF112, ZNF215, LOC122539214

Column: 41467_2022_34800_MOESM5_ESM.xlsx-S5f-gene
Genes (509): FRRS1, ACAA2, GGCT, FAM209A, THUMPD2, NOL8, DCXR, CHRDL1, API5, NRXN1, SERPINB3, GK5, CD1D, SLC27A5, MDP1, LRIT3, METAP1, EFHB, CA3, MDN1, ZBTB8B, TAFA3, TMEM215, ARHGAP30, CCDC183, TRAPPC14, DUS1L, CEBPD, MTNR1A, NDRG3, TSTD1, STIL, TMPRSS7, NCBP1, PM20D2, C22orf42, ABHD4, SAMD3, CD83, SEC61G, SPTSSB, MRPL50, KBTBD7, MAN1C1, PCDH7, DRC9, YY2, LYRM7, EPO, ZNF442, AADAC, SLC31A2, RRAS2, TIMM23, XYLB, WDR3, GIMAP4, IFNGR1, APOL1, SQLE, GALNT11, CGAS, TAGLN3, MCM4, XKR6, KCTD2, IRS4, ADI1, DLGAP2, REG4, OGN, ZKSCAN3, GATAD1, SPRYD4, ADAM18, ADIRF, CRYBG3, SSX1, GIGYF1, UGT2B15, ZNF19, JMJD4, FAM114A2, SLC45A2, GAST, CCL28, VPS13C, TNFSF8, DHRS4L2, WIPF1, CD48, CNOT11, PGBD1, ERG28, DYSF, SYNE2, PNRC2, EIF4EBP1, WDR12, ZG16, ATP13A5, FBXO4, NXF3, BTN3A3, SNAP47, TM4SF18, SLC22A5, HTR1D, PYHIN1, VIM, OSBPL10, PNRC1, ZNF626, ATP5PD, MALL, PKHD1L1, KCTD19, BTD, HSPE1, TRIM7, CNGA1, DOCK2, BLOC1S2, MSMB, ZFP62, WEE1, ITGA2B, AP3B2, UGT2B11, PLAAT2, SPRR2E, MACROH2A2, CHMP4A, ARL4D, C2CD5, ZNF599, SMAD2, CRYBA4, PC, GNRH1, RNF133, PAPPA2, P4HA2, P3H2, VAMP4, BCKDHB, CASP4, AGPS, SMDT1, C6, GRAMD1C, SCD, COQ9, FNBP1L, CMYA5, LCN15, G3BP1, RFPL4B, GAPT, HLA-DPA1, OR1F1, ZNF239, ERN2, RNF32, DPP6, C4orf33, UBXN10, GABRE, GSTA3, GDE1, ACO1, NRAP, SRM, POP7, SND1, QRICH1, GFM1, RUNDC3A, IPMK, SPATA13, SLA2, ST6GAL2, AKR1B10, APOBEC3B, PIGX, FNBP4, PARL, ZNF2, PRRT2, GARIN1A, OAS1, FCGR2B, RASEF, AADACL3, DDX3Y, CCP110, TMEM154, MBLAC1, PDK1, COL11A2, SATB1, MIP, OIT3, ACSM2A, HECW2, STX7, VCX3A, APOBEC3G, GPR75, CENPP, CD14, CERS3, ZNF280C, TMCO6, CRIM1, ZDHHC17, CEP135, RAB5A, NECTIN4, AS3MT, MMRN2, DNAH8, SIKE1, SPIN2A, MAGEB1, MAX, SVEP1, NOD1, TCTN3, IDS, CDC7, KLHL20, TREM1, ZNF251, RNF168, FLOT1, TTC7B, PLA2G2A, MICOS10, ACER2, C18orf63, SLC23A2, FGF22, TMEM71, SCAMP1, BORCS7, NAGA, SPTAN1, ASGR1, RPSA2, ZNF200, DIP2A, RNF148, CCRL2, FAAH2, ARL13B, PTPN4, ZNF22, MILR1, C7, IGFL2, SDAD1, STAM2, PSMA1, SULT1C4, INSL4, SPRR2F, NUDCD2, GOLGA6A, TBC1D5, SDR16C5, PCNX1, HHIPL2, DMBT1, SAP18, CLYBL, ZFHX4, GSTM2, PLOD2, ACSM2B, HK3, ARIH2, MITD1, GUCY2C, CYP2D6, PIP, CLTCL1, RIMOC1, CEP95, PDE3B, PRDM5, PPBP, ZNF483, DDIT4L, NEDD4, ENY2, RNASET2, UST, DNAJC3, HNRNPA0, HDX, CFAP53, CAMKK2, B3GALT2, PNMA5, MTMR9, PROKR1, SERPINB4, ITIH6, DNTTIP2, EDEM3, FAM151B, GLE1, SLC6A13, SPRY1, ATP8B2, ZNF792, SLC18A1, RBM28, SSX5, APOL3, ABCC11, PPP1R2, GTF2H4, TDO2, SRSF10, CYP2A7, NUP160, MBTPS2, CYP2J2, LONRF2, COL6A5, ZNF514, EPM2A, ARHGEF2, CLDN10, UCKL1, HLA-DRA, WDPCP, STK32A, CCDC170, AK7, MSTO1, NBEAL1, MYH2, CNKSR2, RESF1, ZBTB35, LANCL1, VPS54, ITK, ITM2B, SCIN, RNF169, UGT2B7, DDX5, BBOX1, LMLN, MCUR1, CXCL5, EPB41L3, ZNF25, HGD, LXN, MGST2, ABCB1, TWF1, BMS1, LUZP1, CLXN, PDCL, NAP1L2, ATP6V1B2, KDM5D, CLDN12, ZNF34, IDO1, GTF2F2, CEP19, ZNF738, AMER1, WDR55, CYP4A11, C10orf53, FAM234B, PTGR1, PF4, ETNK1, PALM2AKAP2, ENTPD1, RAB27A, IGFL3, MAGI1, SCN9A, DTNA, TCN2, AGAP4, APBB3, SENP5, CREBBP, ZNF30, RBM11, WDR53, PNISR, MEP1A, UBE2V2, CFAP107, NASP, MRPS5, GSTM4, PDPN, ACTN4, KLHL9, MOSPD2, RAB7A, HS6ST3, HPSE2, MINDY3, CPS1, PPP2CA, ALDH1L2, DOCK4, LYLDT1, PYDC1, ZDHHC15, SKA3, MARVELD2, LONP2, POM121, ZNF443, SLFN11, NADK2, NEMF, BAAT, NDUFV3, MS4A4A, ZFAND1, HEATR4, IER3, NUDT9, MRPL57, TMEM62, ZNF638, GBP3, ACER3, TBC1D8, VCX3B, IFI16, GAS2L3, HSDL2, CST11, TPR, TRIM41, NOX5, DMXL2, CRH, SLFN5, TIMELESS, ZNF648, FMO1, RGS6, CEP170, DOCK1, MIS18BP1, EMP1, VPS35L, ERICH3, NDUFA2, MFAP3, CHST4, SCLT1, RTL8A, APOBEC3D, AQP10, ATOX1, AMN1, SLC25A39, SLC37A2, PTCD2, PAGR1, AGMO, KRABD3, MS4A6A, MAGEB3, ZBED5, CA8, IRF9, ASAP1, SPDL1, ANP32D, ADAMTS12, PROCR, OR8S1, PRIMPOL, C2orf76, EOLA1, ZNF33A, SLC2A5, SERPINB7, IMMP2L, SNCG, CHST12, DDC, APLNR, NDUFA6, NUS1, C10orf67, SLC6A1, LTBR

Column: 41467_2022_34800_MOESM3_ESM.xlsx-Supplementary_Table_1-TF
Caption: 268 TFs as defined in various cellular contexts32 with transcriptome studies performed in overexpressing hESCs3**1**  Supplementary Data 1
Genes (155): TCF7L2, CTCF, KLF11, DUX4, TFAP4, NANOG, TCF12, PITX3, IRF4, ZBTB7A, ESR1, MEF2A, MYBL2, SMC3, CEBPB, ZBTB33, RARA, BATF, FOXP1, KLF1, ELF1, PHOX2B, ERG, BANP, RBBP5, FOXF1, NRF1, GATA6, SETDB1, NKX2-5, ESRRA, ISL1, EN1, TFAP2C, NFIC, FOXD3, SNAI2, NFATC1, ARID3A, EBF1, FOXA2, CTNNB1, SMAD1, RFX5, SOX9, RNF2, CTBP2, USF1, SOX17, FLI1, KLF4, KDM5B, YY1, PPARG, FOXL2, NKX2-1, MYC, E2F1, ATOH1, BCL6, CRY1, CDYL2, PAX6, MAX, TBX5, PDX1, TAL1, UBTF, TP53, RUNX3, MYB, CEBPA, HDAC2, ATF2, NR2F1, IKZF1, FOXA1, HOXA9, FOXM1, SPI1, PRDM1, CREB1, GATA2, SOX2, ETV2, JUND, NR2F2, SMARCA4, MYOD1, NR5A1, EGR2, OTX2, PAX5, CEBPD, TFAP2A, TEAD4, MEF2C, JUNB, SREBF2, GATA3, GTF2F1, ATF1, FOSL1, EOMES, CDX2, NR3C1, USF2, STAT5A, IRF1, TP73, ETS1, TCF4, TRIM28, SOX10, FOSL2, E2F4, KDM1A, RXRA, STAT3, VDR, KLF3, FOXH1, ASH2L, FOS, AR, PHF8, ATF3, GRHL2, SMAD2, POU2F2, ETV1, SMAD3, JUN, HNF1A, PPARGC1A, PAX8, NELFA, NEUROD1, TBXT, HNF4A, SALL4, BHLHE40, STAG1, SNAPC1, RUNX1, ASCL1, THAP11, RREB1, GATA1, MAFK, CUX1, CTCFL, HSF1, HEY1, MYF5
